Paper: PMC12393881
Gene lists read by software from the paper's tables and supplementary files (Rummagene). Names were converted to human gene symbols, whatever the organism studied; row order is not kept.

Column: elife-98072-supp2.txt--Gene_name
Genes (602): ABCB4 ABCC6 ABCC9 ABHD6 ABITRAM ACHE ACSL4 ACTA2 ADAMTS14 ADAMTS15 ADCY2 ADCY5 ADGRB1 AGO2 AGO4 AGPAT4 AK9 AKAP5 ALG13 ALG14 ALOX5 ANAPC4 ANGPTL7 ANK3 ANKEF1 ANKRD10 ANKRD12 ANKUB1 ANO5 ANO9 AOX1 ARAP2 ARHGAP20 ARHGAP31 ARHGAP32 ARHGAP45 ARHGDIB ARHGEF16 ARHGEF25 ARL5B ARMH4 ARRB1 ASAH2B ATAD3A ATP1B2 ATP6V1H ATP7A B3GAT1 BACE2 BAD BANK1 BBOF1 BBS12 BCL11B BMP4 BNIPL BOC BOD1L1 BRME1 BTNL9 C11orf68 C15orf62 C19orf25 C19orf33 C2orf72 C3 C3orf38 CACNA2D2 CALCOCO1 CAMK2A CAMK2B CAMK2N1 CAPG CARNS1 CATSPERT CAV1 CBFA2T3 CBFB CBS CCDC106 CCDC121 CCDC175 CCDC181 CCDC85B CCL26 CCN5 CCNB3 CCNL1 CCZ1 CD163L1 CD180 CD70 CD83 CD99 CDA CDC23 CDC50A CDO1 CEBPD CEP20 CEP97 CFAP144 CFAP418 CFAP44 CFAP52 CFAP58 CFAP74 CHIC1 CHMP4C CHRNA3 CHST9 CHUK CISH CITED1 CLCN4 CLIP1 CLN5 CPA4 CPEB4 CPLX1 CPLX2 CPNE4 CREBRF CRY1 CSKMT CSMD3 CST6 CXCL14 CXXC4 CYP11A1 CYP4F11 DACH1 DCAF15 DCBLD1 DCPH1 DDX43 DEFB124 DENND2A DERA DES DGKB DGKG DHRS3 DKC1 DKK3 DMGDH DNAJC28 DNAJC4 DOCK9 DOK5 DRAM2 DUSP11 DYRK3 DYSF EBF1 EFCAB7 EFHD1 EFNA1 EGR1 ELFN1 ELK4 ELOVL1 ENTREP2 ERLEC1 ESM1 ETNK1 EXOC3L4 EXOC6 F2R FAAH2 FAAP100 FAM169A FBL FBXO32 FBXW10 FBXW11 FBXW4 FBXW5 FGD5 FGF18 FHIT FHL2 FHOD1 FIBP FJX1 FLRT1 FNDC3A FNDC5 FOLH1 FOXA2 FOXD1 FOXS1 FREM2 FRMD4B FRY FUCA1 FYCO1 GABBR2 GALNT15 GALNT16 GATA2 GBP3 GCGR GCH1 GDF15 GDPD1 GGH GIP GJA1 GLB1L3 GOLGA5 GOLGA7 GOLGB1 GOLT1A GPC1 GPR137B GPR137C GPR75-ASB3 GPRC5C GRWD1 GSDMA GULP1 HACE1 HAGHL HAPLN1 HDAC9 HELZ HGD HMGCS2 HNRNPH2 HOXA13 HOXB3 HOXC11 HOXC13 HSPBP1 HTRA1 ICAM3 IDS IFIT2 IFNGR1 IFT172 IFT81 IGF2 IGSF9 ILDR2 IMPA1 INHBB INSYN2A IQSEC3 IRF2BPL IRF8 IRS1 ISOC2 ITGAL ITGB8 ITM2B JAK2 JKAMP KBTBD2 KCNA1 KCNB2 KCNIP1 KCNQ3 KCTD12 KIDINS220 KLF10 KLF11 KLHL12 KLK6 KNDC1 KREMEN2 KRT222 KRT4 KRT7 KRT81 KRT9 KRTAP2-3 LAMA2 LAMC3 LARGE2 LBH LCMT2 LCOR LGI3 LHX2 LHX4 LIG4 LIMD2 LMBRD1 LMF1 LMNTD1 LMO7 LRCH2 LRRC2 LRRC20 LRRC3 LYPLAL1 LYSMD3 LZTFL1 MACROD1 MAFF MAFG MAP1LC3B MARVELD3 MATK MB MDGA1 MDGA2 ME1 MED30 METRN METTL26 MFAP5 MFSD1 MICU2 MMD2 MMP12 MMP19 MMP3 MN1 MORF4L1 MORN2 MOSPD1 MPST MRM1 MROH8 MTUS2 MUC2 MVD MYEOV MYL12A MYL2 MYO10 NAP1L3 NAP1L5 NDUFS7 NECAP1 NEDD4L NEFH NEK3 NEU4 NFATC1 NGFR NIBAN2 NID1 NIM1K NME3 NNMT NOG NOS1 NOSTRIN NPFFR2 NPIPB5 NRP1 NSF NSMF NTF3 NTHL1 NUAK2 NUDT9 NUP62CL NXT2 ONECUT2 ONECUT3 OPRL1 OSBPL10 OSCAR OXTR P2RX1 PAFAH1B3 PAPPA2 PARD6B PARP14 PDCD1 PDCD6IP PDE4D PDGFA PDGFB PDK4 PDZD4 PEAR1 PELI1 PELI2 PGBD5 PGM2 PHACTR1 PHF2 PI16 PIEZO2 PIK3C3 PIM2 PIP5K1B PIWIL2 PKP3 PLA2G4C PLAGL2 PLAUR PLEKHF2 PLPP3 PNCK POC1A POLR1G POLR2I PPARG PPARGC1B PPP1R15A PPP1R3D PPWD1 PRELID2 PRKAA2 PRKCD PROS1 PROX1 PRPF39 PRR35 PRSS51 PSAPL1 PTGFR PTGS2 PTH1R PXDC1 PYCR1 PYCR3 RAB20 RAB24 RAB3IL1 RAI2 RALGAPB RARRES2 RASL10B RBM24 RBMX RCHY1 RENBP RETREG1 RFX8 RGS2 RGS4 RIMS1 RIN1 RIPPLY3 RNF146 RNF150 RNF180 RNF182 RNF6 RNPEP ROBO2 RRAD RTN1 RYK SACM1L SAMTOR SCEL SCGB2B2 SDC1 SDF2L1 SEC62 SEMA3F SERPINF1 SETDB2 SFMBT2 SFN SFTPC SFXN2 SGSH SGSM1 SHC3 SHOC1 SHOX2 SLAMF7 SLC16A12 SLC16A13 SLC16A3 SLC16A5 SLC17A5 SLC24A3 SLC25A19 SLC25A46 SLC26A11 SLC27A5 SLC30A3 SLC36A4 SLC39A8 SLC44A3 SLC45A3 SLC8A2 SLFN12L SMAD9 SMIM14 SMYD5 SNAP91 SNED1 SNTB1 SNX9 SORCS1 SORCS2 SOX8 SOX9 SPAG1 SPATA2 SPATA9 SRM SSBP2 STARD5 STK32A STK33 STUB1 STXBP3 SYDE2 SYNE1 TBL1X TCEAL5 TCERG1L TCHH TCP11L2 TCTN2 TENM2 THAP10 THBS1 THBS4 TIGD5 TIGD7 TLCD1 TLE1 TMCC2 TMED5 TMEM121B TMEM140 TMEM230 TMEM37 TMEM59 TMEM71 TMOD1 TNFSF15 TNNI1 TNNT2 TNS1 TP53TG3D TPD52L1 TRDMT1 TRIB2 TRIM17 TRIM22 TRIM52 TRIML2 TRIP11 TRMT10A TSPAN3 TSPAN31 TTC14 TTC21A TTLL9 TUBA3C TUBB4B TUBB6 UACA UNCX UQCC3 VAMP1 VANGL2 VGF VGLL2 VIPR1 VIPR2 VSTM2B VWDE WASHC3 WDR19 WDR26 WHRN WIPF3 WNT10A WNT7B XAGE5 XKR3 XRCC3 ZC3H3 ZDBF2 ZDHHC21 ZDHHC22 ZMYND19 ZNF135 ZNF155 ZNF165 ZNF175 ZNF235 ZNF277 ZNF404 ZNF518B ZNF554 ZNF572 ZNF608 ZNF703 ZNF770 ZNF804A ZNF805 ZNF835 ZNF839 ZSWIM4 ZXDA ZXDB

Column: elife-98072-supp2.txt--Gene_id
Genes (594): ABCB4 ABCC6 ABCC9 ABHD6 ABITRAM ACHE ACSL4 ACTA2 ADAMTS14 ADAMTS15 ADCY2 ADCY5 ADGRB1 AGO4 AGPAT4 AK9 AKAP5 ALG13 ALG14 ALOX5 ANAPC4 ANGPTL7 ANK3 ANKEF1 ANKRD10 ANKRD12 ANKUB1 ANO5 ANO9 AOX1 ARAP2 ARHGAP20 ARHGAP31 ARHGAP32 ARHGAP45 ARHGDIB ARHGEF16 ARHGEF25 ARL5B ARMH4 ARRB1 ASAH2B ATAD3A ATP1B2 ATP6V1H ATP7A B3GAT1 BACE2 BAD BANK1 BBOF1 BBS12 BCL11B BMP4 BNIPL BOC BOD1L1 BRME1 BTNL9 C11orf68 C15orf62 C19orf25 C19orf33 C2orf72 C3 C3orf38 CACNA2D2 CALCOCO1 CAMK2A CAMK2B CAMK2N1 CAPG CARNS1 CATSPERT CAV1 CBFA2T3 CBFB CBS CCDC106 CCDC121 CCDC175 CCDC181 CCDC85B CCL26 CCN5 CCNB3 CCNL1 CCZ1 CD163L1 CD180 CD70 CD83 CD99 CDA CDC23 CDC50A CDO1 CEBPD CEP20 CEP97 CFAP144 CFAP418 CFAP44 CFAP52 CFAP58 CFAP74 CHIC1 CHMP4C CHRNA3 CHST9 CHUK CISH CITED1 CLCN4 CLIP1 CLN5 CPA4 CPEB4 CPLX1 CPLX2 CPNE4 CREBRF CRY1 CSKMT CSMD3 CST6 CXCL14 CXXC4 CYP11A1 CYP4F11 DCAF15 DCBLD1 DCPH1 DDX43 DEFB124 DENND2A DERA DES DGKB DGKG DHRS3 DKC1 DKK3 DMGDH DNAJC28 DNAJC4 DOCK9 DOK5 DRAM2 DUSP11 DYRK3 DYSF EBF1 EFCAB7 EFHD1 EFL1 EFNA1 EGR1 ELFN1 ELK4 ELOVL1 ENTREP2 ERLEC1 ESM1 ETNK1 EXOC3L4 EXOC6 F2R FAAH2 FAAP100 FAM169A FBL FBXO32 FBXW10 FBXW11 FBXW4 FBXW5 FGD5 FGF18 FHIT FHL2 FHOD1 FIBP FJX1 FLRT1 FNDC3A FNDC5 FOLH1 FOXA2 FOXD1 FOXS1 FREM2 FRMD4B FRY FUCA1 FYCO1 GABBR2 GALNT15 GALNT16 GATA2 GBP3 GCGR GCH1 GDF15 GDPD1 GGH GIP GJA1 GLB1L3 GOLGA5 GOLGA7 GOLGB1 GOLT1A GPC1 GPR137B GPR137C GPRC5C GRWD1 GSDMA GULP1 HACE1 HAGHL HAPLN1 HDAC9 HELZ HGD HMGCS2 HNRNPH2 HOXA13 HOXB3 HOXC11 HOXC13 HSPBP1 HTRA1 ICAM3 IDS IFIT2 IFNGR1 IFT172 IFT81 IGF2 IGSF9 ILDR2 IMPA1 INHBB INSYN2A IQSEC3 IRF2BPL IRF8 IRS1 ISOC2 ITGAL ITGB8 ITM2B JAK2 JKAMP KBTBD2 KCNA1 KCNB2 KCNIP1 KCNQ3 KCTD12 KIDINS220 KLF10 KLF11 KLHL12 KLK6 KNDC1 KREMEN2 KRT4 KRT7 KRT81 KRT9 KRTAP2-3 LAMA2 LAMC3 LARGE2 LBH LCMT2 LGI3 LHX2 LHX4 LIG4 LIMD2 LMBRD1 LMF1 LMNTD1 LMO7 LORICRIN LRCH2 LRRC2 LRRC20 LRRC3 LYPLAL1 LYSMD3 LZTFL1 MACROD1 MAFF MAFG MAP1LC3B MARCHF1 MARVELD3 MATK MB MDGA1 MDGA2 ME1 MED30 METRN METTL26 MFAP5 MFSD1 MICU2 MMD2 MMP19 MMP3 MN1 MORF4L1 MORN2 MOSPD1 MPST MROH8 MTUS2 MUC2 MVD MYEOV MYL12A MYL2 MYO10 NAP1L3 NAP1L5 NDUFS7 NECAP1 NEDD4L NEFH NEK3 NEU4 NFATC1 NGFR NIBAN2 NID1 NIM1K NME3 NNMT NOG NOS1 NOSTRIN NPFFR2 NPIPB5 NRP1 NSF NSMF NTF3 NTHL1 NUAK2 NUDT9 NUP62CL NXT2 ONECUT2 ONECUT3 OPRL1 OSBPL10 OSCAR OXTR P2RX1 PAFAH1B3 PAPPA2 PARD6B PARP14 PDCD1 PDCD6IP PDE4D PDGFA PDGFB PDK4 PDZD4 PEAR1 PELI1 PELI2 PGBD5 PGM2 PHACTR1 PHF2 PI16 PIEZO2 PIK3C3 PIM2 PIP5K1B PIWIL2 PKP3 PLA2G4C PLAGL2 PLAUR PLEKHF2 PLPP3 PNCK POC1A POLR1G POLR2I PPARG PPARGC1B PPP1R15A PPP1R3D PPWD1 PRKAA2 PRKCD PROS1 PROX1 PRPF39 PRR35 PRSS51 PSAPL1 PTGFR PTGS2 PTH1R PXDC1 PYCR1 PYCR3 RAB20 RAB24 RAB3IL1 RAI2 RALGAPB RARRES2 RBM24 RBMX RCHY1 RENBP RETREG1 RFX8 RGS2 RGS4 RIMS1 RIN1 RIPPLY3 RNF146 RNF150 RNF180 RNF182 RNF6 RNPEP ROBO2 RRAD RTN1 RYK SACM1L SAMTOR SCEL SCGB2B2 SDC1 SDF2L1 SEC62 SEMA3F SERPINF1 SETDB2 SFMBT2 SFN SFTPC SFXN2 SGSH SGSM1 SHC3 SHOC1 SHOX2 SLAMF7 SLC16A12 SLC16A13 SLC16A3 SLC16A5 SLC17A5 SLC24A3 SLC25A19 SLC25A46 SLC26A11 SLC27A5 SLC30A3 SLC36A4 SLC39A8 SLC44A3 SLC45A3 SLC8A2 SLFN12L SMAD9 SMIM14 SMYD5 SNAP91 SNED1 SNTB1 SNX9 SORCS1 SORCS2 SOX8 SOX9 SPAG1 SPATA2 SRM SSBP2 STARD5 STK32A STK33 STUB1 STXBP3 SYDE2 SYNE1 TBL1X TCEAL5 TCERG1L TCHH TCP11L2 TCTN2 TENM2 THAP10 THBS1 THBS4 TIGD5 TIGD7 TLCD1 TLE1 TMCC2 TMED5 TMEM121B TMEM140 TMEM230 TMEM37 TMEM59 TMEM71 TMOD1 TNFSF15 TNNI1 TNNT2 TNS1 TP53TG3D TPD52L1 TRDMT1 TRIB2 TRIM17 TRIM22 TRIM52 TRIML2 TRIP11 TRMT10A TSPAN3 TSPAN31 TTC14 TTC21A TTLL9 TUBA3C TUBB4B TUBB6 UACA UNCX UQCC3 VAMP1 VANGL2 VGF VGLL2 VIPR1 VIPR2 VSTM2B VWDE WASHC3 WDR19 WDR26 WHRN WIPF3 WNT10A WNT7B XAGE5 XKR3 XRCC3 ZC3H3 ZDBF2 ZDHHC21 ZDHHC22 ZMYND19 ZNF135 ZNF155 ZNF165 ZNF175 ZNF235 ZNF277 ZNF404 ZNF518B ZNF554 ZNF572 ZNF608 ZNF703 ZNF770 ZNF804A ZNF835 ZNF839 ZSWIM4 ZXDA ZXDB

Column: elife-98072-supp3.txt--Nearest_GeneName
Genes (1109): AACS ABCA7 ABCB4 ABCC4 ABCC6 ABR ACHE ACSL4 ACTG1 ACVR1 ADAMTS13 ADAMTS19 ADAMTSL2 ADAP1 ADCY3 ADGRA1 ADGRB1 ADSS1 AEBP2 AGAP1 AGAP3 AGFG2 AGO2 AGRN AHRR AIG1 AK3 AKIRIN1 AKT3 ALDH3A2 ALKAL2 ALOX5 ALPP AMOTL2 ANGEL1 ANGPTL4 ANK1 ANKEF1 ANKH ANKRD11 ANKRD28 ANKRD50 ANO7 ANO9 ANP32A ANXA8L1 APH1B APLP2 APOBEC3A_B APOLD1 ARAP2 ARHGAP23 ARHGAP28 ARHGAP31 ARHGAP32 ARHGEF10 ARHGEF12 ARHGEF16 ARHGEF4 ARMH4 ARPC4 ARRDC1 ARSB ASB13 ASH1L ASPG ASPSCR1 ATF1 ATG12 ATOSA ATP11A ATP11B ATP1B1 ATP5PD ATRNL1 ATXN2 ATXN3 ATXN7L1 ATXN7L2 AUTS2 AVPI1 AXIN2 AXL AZIN1 B4GALNT3 BAIAP2 BAIAP3 BAP1 BBC3 BCL11B BCL9 BCOR BEGAIN BHLHA9 BHLHE23 BHLHE40 BHLHE41 BICC1 BLM BLMH BMI1 BMP7 BMPR1A BPTF BRAF BRD3OS BTG1 BZW1 C11orf91 C14orf180 C16orf82 C16orf95 C1QL4 C1QTNF12 C1QTNF8 C2CD5 C4orf51 C9orf50 C9orf72 CA11 CACFD1 CACNA1H CACNA2D1 CACNB1 CACNB3 CACNB4 CADM1 CAMK1D CAMK2A CAMK2B CAMK2N2 CAMK4 CAMSAP1 CAMSAP3 CARD10 CARM1 CARMIL2 CARNMT1 CASP9 CASZ1 CAVIN1 CBFA2T3 CBFB CBX3 CBX7 CBX8 CCAR2 CCDC106 CCDC57 CCDC69 CCDC88A CCL25 CCL27 CCN1 CCND3 CCNI CCNY CCSAP CD276 CD300A CD300LB CD300LG CD63 CD83 CDC16 CDC42BPB CDC42EP1 CDH23 CDH24 CDH4 CDK13 CDK14 CDK17 CDK19 CDKN1A CEBPB CEBPD CEL CELF2 CEMIP2 CEP170B CEP19 CEP72 CEP95 CERK CFAP126 CFAP144 CFAP46 CHAMP1 CHD3 CHD4 CHIC2 CHMP6 CHRNA4 CHRNA7 CHRNB4 CHST14 CHST9 CISD3 CLCF1 CLDN9 CLIC4 CLIP4 CLTCL1 CMIP CMTM3 CMTM7 CNN2 CNN3 CNOT3 CNTFR COBL COG1 COL18A1 COL23A1 COL5A3 COLEC11 COMP COPRS COPS7B COQ8A CORO1C CORO2B CPLX1 CPLX3 CPN2 CPNE3 CPT1A CRACDL CRB1 CRCP CREB3L3 CREBBP CRELD2 CREM CRIP2 CROCC CRTC3 CSF1 CSF3R CSNK1D CSNK1G3 CST6 CTBP2 CTNNA1 CTNNA2 CTSB CTXN1 CUL3 CXADR CXXC4 CXXC5 CYP4F11 CYS1 DAB2IP DAP DBNDD2 DCAKD DCLK2 DCUN1D4 DDX18 DDX20 DERL3 DES DGKH DHRS13 DIDO1 DIP2A DIPK1A DISC1 DKK3 DLG5 DLGAP3 DLGAP4 DMBX1 DMTN DNAAF9 DNAH17 DNAJB8 DNMT3A DNMT3B DNPEP DOK1 DOK5 DOT1L DPF1 DPY19L1 DRAP1 DRC8 DSE DSTYK DTNA DTNB DUSP16 DUSP9 DYRK1A E2F3 ECHDC3 ECI2 EDN2 EEF2KMT EEIG1 EFEMP2 EFHD1 EGLN1 EGR3 EGR4 EHBP1L1 ELFN1 ELK4 EMX2 EN2 ENAH ENTPD6 ENTR1 EPC2 EPHA8 EPHB1 EPM2AIP1 EPS15 EPS8L2 ERBIN ERF ERG ERICH1 ERICH6 ERO1A ESPNL ESRRA ETV4 EVA1C EVL EXD3 EXOC3L4 EXOC6 F3 F7 FAAP20 FAF1 FAM114A1 FAM153A FAM174C FAM178B FAM20B FAM53A FAXC FBRSL1 FBXO11 FBXO17 FBXO33 FBXO34 FBXW11 FBXW5 FBXW8 FCHSD2 FERMT2 FGD1 FGD5 FGFRL1 FIGNL2 FJX1 FKBP5 FMNL3 FNDC3A FNDC5 FOS FOSL2 FOXA2 FOXA3 FOXD1 FOXG1 FOXI2 FOXL1 FOXN2 FOXO1 FOXP4 FRMD1 FRMPD2 FST FTH1 FXYD7 G6PC3 GADD45B GALNT2 GALNT9 GAREM1 GAREM2 GAS6 GATAD2B GATD1 GCLC GDF15 GDF7 GGT5 GGTLC2 GINS2 GJA3 GKAP1 GLRX3 GLT1D1 GNAS GNB1 GNPNAT1 GOLGA7B GPC1 GPIHBP1 GPR137C GPR157 GPR84 GRAPL GRB10 GRB14 GRHL1 GRHL3 GRM2 GSAP GSDMA GSE1 GSG1 GSG1L GSN GTF2E2 GTF2IRD1 H3-3A HACD1 HADHB HAUS7 HDAC5 HECTD2 HELZ HES1 HES4 HEXIM1 HEY1 HIBADH HIVEP1 HMGA1 HMGB1 HMGN2 HNRNPD HOMER2 HOOK2 HOXB3 HOXB9 HOXD8 HR HRH1 HS3ST6 HS6ST1 HSPG2 IBA57 ICMT IER3IP1 IER5 IFITM10 IFNGR2 IFT88 IGF1R IGF2 IGF2BP2 IGFBP5 IGLL1 IL17D IL2RB ILF3 INAFM1 INF2 ING2 INPP5A INSYN2A INTS10 IQSEC1 IQSEC3 IRS1 IRX4 ISM1 ITGB1 ITPK1 JADE1 JADE3 JARID2 JDP2 JPH3 JRK JUNB KAT6A KAT6B KATNB1 KBTBD11 KBTBD2 KCMF1 KCNC1 KCND3 KCNMB3 KCNMB4 KCNN1 KCNQ1 KCNQ3 KCTD11 KCTD7 KCTD9 KDM2A KDR KIAA0232 KIF26A KIF26B KIFC3 KISS1R KLF10 KLF11 KLF13 KLF16 KLF3 KLF6 KLF9 KLHDC9 KLHL21 KLHL26 KLHL32 KLHL40 KLHL5 KLK13 KMT2A KNDC1 KNG1 KRAS KREMEN2 KRT8 KRT80 KSR2 LAMA5 LAMC1 LARP1 LBH LBP LFNG LGALS1 LHX4 LINGO1 LMF1 LMNA LMO4 LRFN4 LRP5 LRRC27 LRRC4C LRRC7 LRRC73 LRRC8B LSM14B LTBP3 LTBP4 LY6D LY6E LYRM9 LYSMD3 LZTS2 MACIR MAFA MAN1A2 MANF MAP3K1 MAP3K20 MAP4K4 MARVELD3 MATR3 MAZ MB MB21D2 MBLAC2 MBOAT2 MCFD2 MDGA1 MDM4 ME1 MED22 MED6 MEF2A MEF2D MEMO1 MEPCE METRNL METTL25B METTL26 METTL9 MEX3B MGMT MIA3 MIB1 MICAL1 MICALL2 MIDN MIER2 MINAR1 MKI67 MLLT10 MLLT6 MMD2 MMP16 MNT MOB3A MORF4L1 MPDZ MPP3 MRPL15 MSI2 MSL1 MSL3 MSRB2 MTA3 MTCP1 MTUS1 MUC2 MYADM MYBPC3 MYEOV MYO1C MYO1D MYO7B MYOZ3 N4BP3 NAB1 NAB2 NACC1 NAMPT NANOS1 NAPB NATD1 NCAM2 NCAPH2 NCOA2 NCS1 NDST1 NEDD4L NELFB NEMP2 NEO1 NEURL1 NFATC1 NFIB NHERF2 NINJ1 NIPA1 NISCH NKTR NME1-NME2 NOG NOL4L NOP53 NOPCHAP1 NOVA1 NPAS3 NPEPPS NPRL3 NPTN NR1D2 NR2F2 NR2F6 NR3C1 NR3C2 NR4A1 NR4A3 NRCAM NRG2 NSDHL NT5C2 NT5DC3 NTNG2 NUCKS1 NUDT14 NUMB NUP210 NXNL2 NXPH3 OBP2A ODC1 OGFR OLFM2 ONECUT2 ONECUT3 OPTC OTUB1 OTUD1 P3H3 P4HTM PABPN1L PACS1 PAK1 PALD1 PALM PANK2 PAPOLG PARD3 PARD6G PARP14 PARVA PATJ PATZ1 PAX2 PAXX PBX3 PC PCBP2 PCNX1 PCSK2 PDCD1 PDE10A PDE6B PDK2 PDP1 PDP2 PDZD4 PELI2 PER3 PFN2 PGBD5 PGGHG PGPEP1L PHF13 PHF19 PHF2 PHF21B PHLDB1 PI4KA PID1 PIK3CA PIK3R4 PIM1 PIM3 PITPNM1 PITX1 PKDCC PKNOX1 PLAAT1 PLAG1 PLCD1 PLCH2 PLD5 PLEC PLEKHA7 PLEKHG4B PLEKHO1 PLEKHO2 PLPP4 PLXNA1 PLXNB2 PMEPA1 PMFBP1 PNCK POGZ POLR2J POU6F1 PPARG PPM1A PPM1E PPP1CA PPP1CC PPP1R1B PPP1R3E PPP3CA PPP3CB PPP3R1 PRDM5 PRELID3A PREX1 PRICKLE4 PRKAA1 PRKAR1A PRKCE PRKRA PROC PROSER2 PROZ PRR12 PRR5 PRR5L PRRC2B PRSS27 PRSS38 PRTN3 PSD PSD3 PSD4 PSIP1 PSMD7 PTBP1 PTBP3 PTCH1 PTGES2 PTK7 PTMA PTPN12 PTPRQ PWWP2B PXDC1 PXDN PXN QSER1 QSOX1 QSOX2 RAB20 RAB43 RAB8A RABAC1 RABGAP1L RAP1A RARG RASA3 RASA4 RASGRF1 RASGRP2 RBFA RBM27 RBMS1 RCAN2 RCOR1 RCOR3 RECQL4 REEP3 REV1 RFLNA RFX1 RGS9 RHBDD2 RHOC RIMS1 RIN2 RINL RNF19A RNF214 RNF4 RNPEPL1 ROCK2 RRAGC RRAS RREB1 RTL6 RXRA SALL3 SAMD1 SAMD11 SAP130 SATB1 SBNO1 SBNO2 SCARB1 SCCPDH SCGB3A1 SCMH1 SCN8A SDC3 SEC14L1 SEC61G SEMA3B SEMA3F SEMA5A SENP7 SERTAD1 SERTAD2 SERTAD4 SET SF1 SFMBT2 SGPL1 SH3GL1 SH3TC1 SHANK3 SHKBP1 SHOX2 SIAH1 SIGIRR SIK2 SIM2 SIN3A SIRT1 SIRT3 SKI SKIDA1 SKIL SLC17A5 SLC19A1 SLC1A6 SLC22A23 SLC22A31 SLC24A3 SLC2A10 SLC35F5 SLC38A2 SLC39A13 SLC47A1 SLC4A2 SLC52A3 SLC6A15 SLC8A2 SLCO3A1 SMAD2 SMAD3 SMARCA4 SMARCD3 SMIM14 SMIM24 SMOC2 SMPD1 SMURF2 SMYD2 SNAI1 SNAPC2 SNX12 SNX30 SNX8 SNX9 SOCS5 SOX1 SOX12 SOX2 SOX8 SP1 SP3 SPAST SPATA19 SPEG SPHK1 SPIN1 SPOPL SPRED1 SPRY2 SPRY4 SPSB1 SPTBN4 SRCIN1 SRMS SRXN1 SSBP2 SSBP4 SSTR3 ST6GALNAC6 STAG1 STAU1 STMN3 STON1-GTF2A1L STRN SUMO3 SUPT7L SUSD2 SUSD4 SYDE2 SYN3 SYNCRIP TACC1 TACR2 TAF1B TAFA5 TANC2 TAS1R2 TAT TBC1D22A TBCD TBKBP1 TBL1XR1 TCF7L2 TCP11L2 TDRD3 TDRD5 TECPR1 TENT4A TFAP4 TGFB1 THBS2 THRB TIGD2 TIMM44 TLE5 TLK2 TMCC1 TMEM121 TMEM121B TMEM132E TMEM150B TMEM160 TMEM161B TMEM182 TMEM187 TMEM201 TMEM242 TMEM250 TMEM263 TMEM63C TNFRSF13C TNFRSF18 TNFRSF6B TNK2 TNNT1 TNRC18 TNS3 TOP6BL TPD52L1 TPM4 TRABD TRADD TRAM2 TRAPPC3 TRAPPC8 TRIB1 TRIM3 TRIM52 TRIOBP TRNP1 TSC22D1 TSHZ3 TSPAN4 TSR3 TTC16 TTC34 TTLL12 TTYH1 TUB TUT4 TWSG1 TXLNA TYK2 UACA UBC UBE2E1 UBE2E3 UBE2K UBE2Q1 UBE2Q2 UBL4A UBP1 UBQLN4 UBTF UBXN6 ULK3 UNC13A UNCX UPK3A USF3 USH1G USP12 USP25 USP3 USP34 USP51 VASN VASP VDAC2 VEGFA VEGFB VGF VWA2 VWA5B2 WDR6 WNT3 WRNIP1 WTIP WWC3 YES1 YWHAB YWHAH YWHAQ YWHAZ ZBTB2 ZBTB25 ZBTB37 ZBTB7A ZBTB7B ZC3H18 ZC3H4 ZCCHC24 ZDHHC17 ZDHHC2 ZDHHC21 ZDHHC7 ZFAND2A ZFAND3 ZFAND6 ZFHX2 ZFTA ZG16B ZKSCAN2 ZNF114 ZNF148 ZNF213 ZNF219 ZNF341 ZNF367 ZNF395 ZNF423 ZNF469 ZNF48 ZNF480 ZNF512B ZNF516 ZNF517 ZNF524 ZNF592 ZNF641 ZNF652 ZNF653 ZNF667 ZNF768 ZNF787 ZNF827 ZNF846 ZNRF1 ZSWIM6 ZXDA ZXDC ZYX

Column: elife-98072-supp4.txt--Nearest_GeneName
Genes (374): A2M ABL1 ACADVL ACHE ACTB ACVR1 ADAM17 ADGRL2 AIMP1 AK3 ALDH3A2 ALDH6A1 ALG10 ALG10B ALG14 ANO3 ANO5 AP5S1 APOD APRT ARHGEF18 ARL6IP6 ARRB2 ASB13 ATP5PD ATXN3 AVPI1 AZIN1 B4GALT6 BAGE BBS10 BHLHE40 BMPER BNIP2 BTBD19 BZW1 C1QTNF2 C4orf51 C6 C8orf33 C9orf152 CACFD1 CAND1 CAPZA3 CARM1 CARNMT1 CARTPT CASP9 CBLB CBX7 CCDC200 CCDC9 CCL27 CCNL1 CCNT1 CD300LG CDK15 CDKN1A CDS1 CEBPD CENPC CEP19 CERS4 CHIT1 CHRAC1 CHSY3 CISH CLTC CMKLR1 CNKSR3 CNOT3 COG1 COL11A1 COL1A1 COL21A1 COL23A1 COL25A1 COL6A3 COQ8B CPSF1 CREBRF CROCC CSMD3 CTNNBIP1 CTTN CWH43 DCAF11 DCC DGCR6 DHDH DNAJC27 DNPEP DOT1L DRC8 DUSP22 EBLN2 EGLN2 EGLN3 EGR1 EMB EMC2 ENOX1 EPHA10 EPHA3 EPS15L1 ERI2 EXTL2 FAM153A FAP FBXO46 FCHO2 FKBP5 FLRT2 FOS FOXO3 FZD7 GABRA2 GADD45B GAREM1 GAS2 GDPD4 GGT5 GM2A GOT2 GPR146 GRAP GRAPL GRIK2 GSDMA H6PD HAS2 HEXIM1 HNRNPD HP1BP3 HSPA8 HTR1B IDO2 IER2 IFI16 IFT140 IGF1 IL16 IMPDH2 IMPG1 INAFM1 ING5 INPP5F INTS4 IQGAP1 IREB2 IRF1 JCAD JUNB KCNA4 KCNMA1 KCNQ5 KCNV1 KDM1A KDM2A KDM4B KHDRBS2 KIAA2013 KLF10 KLF16 KLF9 KRT6A LAMA3 LAMB1 LCORL LDLR LIFR LIMK1 LMNA LMO4 LONRF2 LPP LRMDA LRP3 LRRC27 MAD2L1 MAF MAMDC2 MAPK10 MAT2B MATN2 MBL2 MECOM MED13L MEPCE METTL24 METTL25 MFN2 MFSD1 MGMT MIDN MINK1 MKI67 MLLT10 MRPL51 MRPL54 NABP1 NBN NBPF11 NCOA2 NDEL1 NFIA NFIB NISCH NKTR NNMT NOP56 NOPCHAP1 NOX4 NUMBL NWD1 NXN NXPH3 ODAD1 OGG1 OPRM1 OR4C46 OR4F16 ORC4 OSMR P3H2 PABPC1 PALLD PANK4 PAQR3 PARP16 PCDH15 PCSK1 PDE7B PDPK1 PGK1 PIK3C2G PIK3R1 PIP4K2B PJA2 PLAG1 PLEKHM2 PLK5 PLS3 PLSCR4 PODNL1 POLA1 POLM POTEA PPP1R3E PRDM11 PRICKLE1 PSMD14 PTBP1 PTBP3 PTPN13 PTPRS PUS7L PXN QKI RAB39A RAB43 RAB8A RABGAP1L RALGDS RARB RARRES1 RBFA REEP3 RGMA RNF43 RNH1 ROCK1 RORA RRM2B RSPO2 RSPO3 RWDD4 SAMD12 SAMD4A SCARB1 SCNN1A SDCBP2 SEMA5A SENP5 SERTAD2 SERTAD3 SFSWAP SGIP1 SH3GL1 SH3GLB2 SIRT1 SIRT3 SKOR1 SLC1A2 SLC22A16 SLC38A6 SLC44A3 SLC45A1 SMG6 SMIM14 SMIM29 SMPD1 SNAPC2 SNX18 SPATA16 SPATA31D1 SPIN4 SPRY3 SPRY4 SRSF7 SSR3 STARD9 STBD1 STX4 STYX SUCNR1 SYNCRIP SYNE1 SYT1 TAX1BP3 TBX15 TCF7L2 TCTN1 TEF TENT5A TEX14 TEX47 TGFBR2 TGOLN2 THAP12 TLE3 TMEM107 TMEM161B TMEM200B TMEM74 TMEM87B TNFSF10 TNS2 TP53BP1 TP53TG3B TPM1 TPT1 TPTE TRIB2 TRIM24 TRMT9B TSC22D3 TSEN15 TTLL11 TXLNA TXNRD1 UBALD1 UBXN1 UCKL1 UGCG VAPA WDR74 WIPF3 YTHDF2 YWHAZ YY1AP1 ZBTB10 ZBTB2 ZBTB20 ZBTB7B ZC3H15 ZC3H18 ZDHHC17 ZDHHC7 ZNF410 ZNF436 ZNF716 ZNF92 ZXDA
